Paper: PMC5293009
Gene lists read by software from the paper's tables and supplementary files (Rummagene). Names were converted to human gene symbols, whatever the organism studied; row order is not kept.

Column: main.nxml--Subunit
Caption: define the N-terminal modifications and the mitochondrial target peptide cleavage sites for 31 subunits. **Table 1**  N-terminal modifications and mitochondrial target peptide cleavage sites for the subunits of mammalian complex I. Information for B. taurus was taken from [11], [43]. Information from rat is experimentally determined unless in square brackets, in which case it has been predicting by combining data from B. taurus with sequence-based prediction of the cleavage sitesND1ND2ND3ND4ND5ND6ND4LNDUFA1NDUFA10NDUFA11NDUFA12NDUFA13NDUFA2NDUFA3NDUFA5NDUFA6NDUFA7NDUFA8NDUFA9NDUFAB1NDUFB1NDUFB10NDUFB11NDUFB2NDUFB3NDUFB4NDUFB5NDUFB6NDUFB7NDUFB8NDUFB9NDUFC1NDUFC2NDUFS1NDUFS2NDUFS3NDUFS4NDUFS5NDUFS6NDUFS7NDUFS8NDUFV1NDUFV2NDUFV3
Genes (44): MT-ND1 MT-ND2 MT-ND3 MT-ND4 MT-ND4L MT-ND5 MT-ND6 NDUFA1 NDUFA10 NDUFA11 NDUFA12 NDUFA13 NDUFA2 NDUFA3 NDUFA5 NDUFA6 NDUFA7 NDUFA8 NDUFA9 NDUFAB1 NDUFB1 NDUFB10 NDUFB11 NDUFB2 NDUFB3 NDUFB4 NDUFB5 NDUFB6 NDUFB7 NDUFB8 NDUFB9 NDUFC1 NDUFC2 NDUFS1 NDUFS2 NDUFS3 NDUFS4 NDUFS5 NDUFS6 NDUFS7 NDUFS8 NDUFV1 NDUFV2 NDUFV3
